Paper: PMC11817321
Gene lists read by software from the paper's tables and supplementary files (Rummagene). Names were converted to human gene symbols, whatever the organism studied; row order is not kept.

Column: 12885_2025_13522_MOESM6_ESM.xlsx-Sheet1-Gene
Genes (82): ACVR2B, AMN, ANXA4, APEH, ASL, BPGM, C8G, CAPZA1, CCT6A, CCT8, CD46, CHI3L1, CNP, COPE, CST4, CYRIB, DCTPP1, DCXR, EGFR, EIF2S2, EIF5A, ELOB, EPCAM, EPS8L1, ERH, ERO1A, FAH, GALNT1, GDPD3, GET3, HDAC6, HDGF, HPRT1, HSPE1, ILF3, JSRP1, LMNB1, LYPD1, MANF, MARCKS, MDH2, MITD1, MPZL1, MVB12A, NME1, P4HB, PA2G4, PACSIN3, PAICS, PALB2, PDIA6, PFKL, PGD, PMEL, PPP1CA, PRDX5, PSMA2, PSMA6, PSMB5, PSMB6, PSMB7, PTGES3, PTPRF, RAB7A, S100A16, SERPINA1, STARD10, STMN1, STRA6, SUMO2, TBCA, TFRC, TINAGL1, TMED1, TOR3A, TPM3, TYMP, UBE2L3, ULBP2, ULK3, VDAC1, YWHAE
